Paper: PMC6393582
Source: Rummagene, which extracts columns of genes from supplementary tables. Genes are given as human symbols even where the study used another organism, and not in the table's order.

Column: 41419_2019_Article_1406.nxml--Gene
Caption: GAPDHRPLP0Beta-actinTBPTHBS1CDKN2BCDKN2ACDKN1AIL-1BIL-6IL-8
Genes (8): CDKN2B, RPLP0, CDKN2A, TBP, THBS1, CDKN1A, GAPDH, IL6
